Source: Rummagene, which extracts columns of genes from supplementary tables. Genes are given as human symbols even where the study used another organism, and not in the table's order.

Genes (5): PTGS2, MAOA, NQO1, MAOB, NTSR1
Column: molecules-27-05922.nxml--Trigger
Caption: target. Figure 3 lists recently reported representative examples of NIR fluorescent oxidoreductase probes and **Table 2**  Properties of NIR fluorescent Probes 20−40MAOMAO-BMAO-ANTRNQO1COX-2TrxR

Paper: PMC9503431
